Paper: PMC10518290
Gene lists read by software from the paper's tables and supplementary files (Rummagene). Names were converted to human gene symbols, whatever the organism studied; row order is not kept.

Column: 12033_2023_691_MOESM1_ESM.xlsx-TargetScan7-Target_gene
Caption: Supplementary file1 (xlsx 14 KB)
Genes (96): PSMA4, EMB, TRDMT1, FAM229B, COPZ1, GTF2F2, TMX3, GDPD2, HDDC2, DOK6, C2orf66, ZNF37A, DYRK4, SKA2, RCC1, BCL2L2, ATP5PO, PFDN1, RELL1, DIS3, GDF11, C1QBP, HSPBAP1, XPR1, FGF1, CEP135, IER3IP1, CAT, CREB5, MDM4, ZNF528, MOSPD1, STAT1, BPY2C, STYK1, C12orf60, BPY2, DST, FAM9C, NOG, PCED1A, FHIP2A, GPX8, MTCL3, NDE1, AGBL3, CCDC186, CLHC1, EEF1E1, CCDC18, NDUFAF4, NTSR2, DNAJC15, RPAP2, EEF1G, PCYOX1, TMEM54, ARL13A, RFC5, H2AZ2, TRAF5, TMEM64, CAMLG, PCDH9, ZNF480, COA3, PHLDB2, TNFAIP3, HELLS, UBE2D3, C16orf95, ROM1, MBD2, GTPBP8, FBXO7, RLN2, FHL2, SF3B6, IL3RA, SLFN12L, DNAJC21, CLEC7A, CCL20, RAB9A, TSLIG1, THEM4, NAA38, TRIM59, ZNF397, CA11, TAL2, SLITRK4, RGCC, BDNF, EMP1, BPY2B
